Paper: PMC6368408
Gene lists read by software from the paper's tables and supplementary files (Rummagene). Names were converted to human gene symbols, whatever the organism studied; row order is not kept.

Column: v1.xml-Table_1-Protein
Genes (7): GFPT1 LDHA GANAB PYGB FAS EEF2 UGDH
